Source: Rummagene, which extracts columns of genes from supplementary tables. Genes are given as human symbols even where the study used another organism, and not in the table's order.

Genes (377): AARS1, ACKR4, ACTN4, AGFG1, AKR7A2, ALCAM, ALK, ALOX12, ALOX5AP, ANXA11, ANXA2, ARL6, ASS1, ATP2B2, AURKA, AURKB, BAG6, BAP1, BBIP1, BCAN, BCL2L1, BDH2, BDNF, BUB1, BUB1B, BUB3, C9, CA8, CAMK1D, CAMP, CAND1, CAPG, CBL, CCDC68, CCL5, CCNE2, CCNF, CCR3, CD2, CD276, CD81, CD8A, CD9, CDC20, CDC27, CDC5L, CEP57, CEP76, CFB, CFHR3, CHD5, CIART, CITED2, CKS1B, CKS2, CLCN3, CLIC1, CMTR2, CNBP, COL12A1, COL17A1, COL4A1, COL4A2, COL7A1, COLGALT2, COPS5, COPS6, COQ9, COX15, COXFA4, COXFA4L3, CST3, CTTN, CUL3, CUL4B, CUL5, CXCL12, CXCR1, CXCR3, CXCR4, CYLD, CYP2C18, DAXX, DBP, DCTN1, DCUN1D1, DDX19B, DDX21, DDX31, DDX49, DECR1, DENND6B, DMWD, DNAJB1, DSN1, DUSP10, E2F3, ECI1, EEA1, EEF1A1, EEF2, EGFR, EIF4A3, ELOVL4, EPPIN, EVA1A, EZR, F2, FAU, FBN1, FBXO7, FBXW7, FGFR4, FIBP, FKBP1A, FLNB, FN1, FRMD1, FZR1, GADD45G, GANAB, GDF5, GDI2, GDPD1, GEMIN5, GEMIN8, GLOD4, GML, GOLT1B, GSDMB, H2AC7, H2BC11, H4C12, H4C2, H4C9, HAGH, HECTD1, HLA-G, HNRNPM, HNRNPU, HOXC6, HSPB2, HSPE1, HUWE1, IGF1, IGFBP5, IGSF8, ILF2, ILF3, INO80B, IQCB1, IRAG1, ITGAL, ITGAV, ITGB1, ITIH2, ITIH4, KCNMA1, KHDC4, KIF18A, KIR3DS1, KNL1, KRT1, KRT5, KRT6B, LAT, LILRB1, LILRB2, MAG, MAGEB2, MAGOH, MAOA, MAPT, MARCHF1, MCM2, MCM5, ME2, MED31, METTL23, MFAP2, MGAT5, MIS12, MLH1, MMP2, MMP9, MRPL47, MRPL58, MSN, MYC, MYL6, MYOC, MYT1, NCAPH, NDC80, NDUFA11, NDUFA12, NDUFA2, NDUFA6, NDUFA7, NDUFA8, NDUFA9, NDUFB10, NDUFB11, NDUFB4, NDUFB5, NDUFB6, NDUFB9, NDUFS1, NDUFS2, NDUFS3, NDUFS4, NDUFS5, NDUFS6, NDUFS7, NDUFS8, NDUFV1, NDUFV2, NEDD8, NEIL1, NID1, NID2, NOP56, NPM1, NSL1, NUCLEOLIN, P3H3, PABPC1, PAK5, PALB2, PAN2, PC, PCK1, PCM1, PDE4DIP, PDGFA, PDGFB, PDGFC, PELP1, PF4, PGF, PI4KA, PIGO, PINX1, PIWIL1, PKIG, PLAT, PLK1, PLOD1, PLS3, POMP, PPID, PRELP, PRKCE, PRKN, PRKRIP1, PSMA8, PSMB10, PSMB9, PSME2, PSMG2, PTEN, PTK2, PTPRZ1, PYM1, RAB27B, RACK1, RAD21, RAG1, RANBP9, RBM24, RC3H1, RCC2, RNASE13, RNPC3, RPL10, RPL10A, RPL10L, RPL14, RPL18, RPL18A, RPL21, RPL23, RPL23A, RPL24, RPL26, RPL26L1, RPL27, RPL27A, RPL28, RPL32, RPL34, RPL35, RPL35A, RPL36, RPL37, RPL37A, RPL38, RPL39, RPL7A, RPS13, RPS15A, RPS16, RPS17, RPS18, RPS19, RPS20, RPS21, RPS23, RPS24, RPS25, RPS26, RPS27, RPS28, RPS29, RPS3A, RPS5, RPS6KB2, S100B, SDF4, SEMA4D, SGTA, SHC1, SLC2A14, SLC30A9, SLC41A1, SMC2, SNAP23, SNRNP35, SPARC, SPC24, SPINK7, SSBP1, STX16, SULF2, SYK, TAGLN2, TAGLN3, TARDBP, TBC1D22B, TBL2, TCEAL2, TEX101, TFAP2B, TGFB3, TGM5, THBS1, TICRR, TIMM17B, TIMMDC1, TMT1A, TNC, TOR1A, TP53, TRIM68, TUBG1, TUFM, UBA52, UBC, UBL4A, UBQLN1, UBQLN4, UCHL5, UNK, USP12, USP4, VCAM1, VCAN, VDAC1, VEGFA, VWA8, WEE1, XRCC6, ZBTB1, ZDHHC2, ZIC1, ZNF22, ZNF746
Column: mmc3.xlsx-TableS2_3-Unnamed_8
Caption: FOXC1/D1/Q1, NOTCH1, ART3, BIRC7, RAB40B, PTP4A3, CDK1, CLDN4/7, FGFR3, QSOX2, AURKB, SCRIB, and CCNB1 (**Table S2**)  Table S2. RNA clone marker genes, related to Figure 3

Paper: PMC8561166 (part 2 of 2)
